Paper: PMC8358408
Source: Rummagene, which extracts columns of genes from supplementary tables. Genes are given as human symbols even where the study used another organism, and not in the table's order.

Column: Table_1.docx-1-miRNA_target_genes
Caption: Click here for additional data file
Genes (40): CLDN12, VMP1, SOBP, ZNF146, TPD52, JAG2, TCF3, GNPNAT1, COL3A1, HSPB8, TMPO, PPM1H, KLF13, FAM117B, CFL2, F2RL1, PFN2, XPO1, WWC2, B4GALT3, FERMT2, RNF144B, BTG2, PRKCE, IGDCC4, CALU, GCLM, PRKAA2, LCOR, SORT1, SALL1, U2SURP, KCTD12, RTKN2, MARS2, VAMP2, PCDHA12, PITX2, STARD13, MAP1B

Column: Table_1.docx-1-miRNA_target_genes_1
Caption: Click here for additional data file
Genes (40): POLR1C, TGFBR2, SLC16A9, TWF1, TBL1XR1, FOXQ1, TMEM41A, MME, CLNS1A, CTSS, CBX3, ANKRD13B, NOP2, PTX3, LRIG3, PDK1, JCAD, PDIA6, RAD9A, PLPP3, MDK, TNC, KIF26A, PSMD11, DLX1, CTPS1, TTYH3, FGF2, MAGI3, PRPS2, NCBP2, XPOT, PRDM5, RAPGEF2, IGF2BP3, ADRB1, SIAH2, CLGN, MEX3B, AMMECR1

Column: Table_1.docx-1-miRNA_target_genes_2
Caption: Click here for additional data file
Genes (40): HOXB7, PTGFRN, NR4A2, SLC6A8, SOX4, MMS22L, IGF2BP2, PALD1, NCKAP5, KIAA1549, RPS10-NUDT3, SNX30, ERO1A, HMGA1, NCAPD3, BCL11B, VIM, DPYSL2, GPR37, ZIC5, TSC22D3, SRPK1, CCNE2, MAP3K3, SASH1, TSPAN12, HOXA1, GAB1, TET3, CDIN1, CAMK2N1, SMAD7, TRPS1, HELLS, LRRC4B, CPD, PTPRG, TGFBR3, SESN3, DCDC2

Column: Table_1.docx-1-miRNA_target_genes_3
Caption: Click here for additional data file
Genes (40): FUT8, RASSF8, HOXA10, CRY2, MSI2, HOXB2, DENR, SLC39A14, SYT14, NSMF, RAPGEFL1, HSP90B1, EIF4EBP1, CCL2, GDAP1, HEG1, BMPR2, ETS1, FAM241A, IL6ST, JAG1, NDC1, SH2B3, ADGRL2, COL1A2, E2F3, BASP1, GATA2, HOOK1, PABPC1, ADM, CSTF2, ATAD2, DLC1, QKI, LOXL2, RCAN1, MAPK6, CDK5R1, HILPDA

Column: Table_1.docx-1-miRNA_target_genes_4
Caption: Click here for additional data file
Genes (39): METAP1, WNT5A, SSX2IP, TMEM267, EN2, HOXD13, SUV39H1, HOXA5, PDCD10, FZD3, AK4, RCC2, COL1A1, NME4, TGFA, KIF20A, NLN, NFIX, LYPLA1, ANLN, CA12, TACC1, SEMA4C, DBN1, TXNIP, STMN1, SMAD6, CKAP5, SLC2A1, PARD6B, SLC16A1, MASTL, EFNA3, HOXA9, PLP2, ABCC1, STK39, MNX1, GCLC

Column: Table_1.docx-1-miRNA_target_genes_5
Caption: Click here for additional data file
Genes (39): CCNE1, FOXM1, S1PR1, KLF6, SPAST, FOXD1, NR4A1, EIF4G1, HMGA2, YWHAZ, TFDP1, GAN, ADORA2B, SULF2, NRARP, PREX1, MAP2K6, MTCL1, MEX3A, FXR1, FSCN1, EFEMP1, HOXC8, SLC12A5, GATA6, MEX3D, ZCCHC24, KIF23, KIF14, CRIM1, XPO5, ATP1B1, EZH2, ZNF280C, EMP2, BOLA3, CENPK, AFF3, BMP2

Column: fimmu-12-684807.nxml--Gene
Caption: prognosis of NSCLC patients in the PrognoScan and Kaplan-Meier Plotter databases (Figure S5 and **Table 4**)  The expression levels of RTKN2, NFIX, PTX3, BMP2 and LOXL2 were correlated with poor prognosis of NSCLC patients in the PrognoScan databasesBMP2NFIXLOXL2PTX3RTKN2
Genes (5): LOXL2, RTKN2, PTX3, NFIX, BMP2
